Paper: PMC4223627
Source: Rummagene, which extracts columns of genes from supplementary tables. Genes are given as human symbols even where the study used another organism, and not in the table's order.

Column: 1471-2407-14-518-S2.xlsx-A_Complete_MS_Data_Set-Unnamed_3; 1471-2407-14-518-S2.xlsx-A_Complete_MS_Data_Set-Unnamed_75
Caption: sets and the matrisome subsets (ECM and ECM-associated proteins) are presented in Additional files **2**  Additional file 2A. Complete proteomics data set. Proteins are sorted by matrisome divisions (i.e. core matrisome, matrisome associated or other, column A), matrisome categories (column B) and overall confidence score (column BS). B. Subset of extracellular matrix proteins detected in any samples. Data were extracted from Additional file 2A. C. Abundance of ECM proteins characteristic of metastatic colon tumors, metastases or metastatic colon tumors and metastases (see Figure 2E). Numbers represent the abundance of each protein and correspond to the sum of the abundance across the independent samples for each protein (calculated from Additional file 2B, columns F, N and R for normal colon samples; columns V, AD and AL for colon tumor samples; from columns AT, BB and BF for colon tumor metastasis to liver samples and columns BJ and BN for normal liver samples). Dash (-) indicates that the protein was detected in none of the independent samples. White cells are indicative of proteins that were detected in one patient only and thus do not qualify to be part of the matrisome of a given tissue  Click here for file
Genes (469): A2M ADAM10 ADAM15 ADAM19 ADAM8 ADAM9 ADAMDEC1 ADAMTS12 ADAMTS9 ADAMTSL1 ADAMTSL4 ADGRA2 AEBP1 AGRN AGT AHSG AMBP ANGPTL4 ANGPTL6 ANTXR2 ANXA1 ANXA11 ANXA2 ANXA3 ANXA4 ANXA5 ANXA6 ANXA7 APOH ASGR1 ASPN ATF7IP ATRAID ATRN AZU1 BGN BMP1 BMPER C17orf58 C1QA C1QB C1QC C1QL3 C1QTNF2 C1QTNF5 C1QTNF9 C1S C2 C3 C4B C4BPA C4BPB C5 C6 CACNA2D1 CACNA2D4 CBLN1 CBLN4 CCL18 CCL19 CCL20 CCL21 CCL28 CCN5 CD109 CD44 CD46 CD55 CD74 CELA3A CELSR1 CFH CFHR3 CFP CHRD CHRDL1 CILP CLC CLCA1 CLEC11A CLEC12A CLEC3B CMA1 CNOT6 CNTNAP1 COL10A1 COL12A1 COL13A1 COL14A1 COL15A1 COL16A1 COL17A1 COL18A1 COL19A1 COL1A1 COL1A2 COL20A1 COL21A1 COL22A1 COL23A1 COL24A1 COL25A1 COL26A1 COL28A1 COL3A1 COL4A1 COL4A2 COL4A3 COL4A4 COL4A6 COL5A1 COL5A2 COL6A1 COL6A2 COL6A3 COL6A5 COL6A6 COL7A1 COL8A1 COL8A2 COL9A1 COL9A2 COL9A3 COLEC11 COLEC12 COLQ COMP CPNE1 CPNE3 CR1 CRELD1 CRLF1 CRLF3 CSMD2 CSPG4 CST3 CSTB CTSA CTSB CTSC CTSD CTSF CTSG CTSH CTSL CTSS CTSZ CUBN CXCL12 CXCL13 CXCL5 DCN DMBT1 DPT DSCAML1 ECM1 EFEMP1 EFEMP2 EGFL7 ELANE ELN EMID1 EMILIN1 EMILIN2 EMILIN3 ENPP3 EPCAM EPHB2 EYS F10 F12 F13A1 F13B F2 F7 F9 FAT1 FAT3 FBLN1 FBLN2 FBLN5 FBN1 FCN1 FCN3 FETUB FGA FGB FGG FGL2 FLG2 FLII FMOD FN1 FNDC1 FNDC3A FNDC3B FNDC8 FRRS1 GDF15 GLB1 GLDN GP1BB GP9 GPC1 GPC4 GPC6 GREM1 HABP2 HAPLN4 HCFC1 HMCN1 HPSE2 HPX HRG HRNR HSPG2 HTRA1 HYAL2 IGF2R IGFALS IGFBP3 IGFBP4 IGFBP5 IGFBP7 IGSF10 IL11RA IL16 IL6R IL6ST INHBC INHBE INSR INTS14 INTS6 ISLR ITGA2 ITGB1 ITGB2 ITIH1 ITIH2 ITIH3 ITIH4 ITIH5 ITLN2 KIF21B KLRG2 KNG1 KREMEN2 LAMA2 LAMA4 LAMA5 LAMB1 LAMB2 LAMB3 LAMC1 LAMC2 LEFTY1 LGALS1 LGALS3 LGALS4 LGALS8 LGALS9 LGI4 LMAN1 LOX LOXL1 LOXL2 LPCAT1 LRCH1 LRCH4 LRP3 LRRC17 LRRC27 LRRC32 LRRC4 LRRC40 LRRC47 LRRC57 LRRC8A LRRC8C LRRK2 LRWD1 LTBP1 LTBP2 LTBP4 LUM LY75 MARCO MATN2 MDN1 MEGF6 MEGF8 MET MFAP2 MFAP4 MFAP5 MFGE8 MGP MID1 MMP1 MMP11 MMP12 MMP14 MMP19 MMP2 MMP23B MMP28 MMP7 MMP9 MMRN1 MMRN2 MRC2 MST1 MST1R MUC12 MUC13 MUC16 MUC2 MUC4 MXRA5 MYBPH MYOM1 NEO1 NGLY1 NID1 NOTCH3 NPNT NRG1 NRG2 NRP1 NRP2 NRXN3 NSFL1C OGN OMD OTOL1 P3H1 P3H3 P4HA1 PAPLN PAPPA2 PARP4 PCOLCE PF4V1 PLAU PLG PLOD1 PLOD2 PLOD3 PLXDC2 PLXNA2 PLXNB2 PLXND1 PODN POSTN PRELP PRG2 PRG3 PRG4 PROC PROS1 PRSS1 PRSS12 PSMD4 PTGS1 PTGS2 PTPRC PTPRJ PTPRK PTTG1IP PXDN RELN RIMBP3B ROBO3 RSU1 S100A10 S100A11 S100A12 S100A14 S100A16 S100A4 S100A6 S100A7 S100A8 S100A9 S100P SBSPON SCARA3 SCARA5 SCARF2 SCRIB SDK2 SEL1L SEMA3A SEMA3B SEMA3C SEMA4A SEMA4B SEMA4C SEMA6C SERPINA1 SERPINA10 SERPINA3 SERPINA4 SERPINA5 SERPINB1 SERPINB10 SERPINB12 SERPINB3 SERPINB5 SERPINB6 SERPINC1 SERPIND1 SERPINE2 SERPINF1 SERPINF2 SERPING1 SERPINH1 SEZ6L2 SFRP4 SFTPD SLPI SPARC SPON1 SPON2 SPP1 SRPX SRPX2 ST14 STAB1 SUSD5 SVEP1 TCHH TENM1 TGFB1 TGFB2 TGFBI TGM2 THBS2 THSD4 TIMP1 TIMP3 TINAG TINAGL1 TNC TNFSF12-TNFSF13 TNXB TPBG TRIL TSKU TTN UMODL1 USH2A VCAN VPS53 VTN VWA1 VWA3A VWA5A VWA5B1 VWA8 VWF WDR33 WNT10A WNT11 WNT16 WNT2B XRCC5 XRCC6

Column: 1471-2407-14-518-S2.xlsx-B_Matrisome-Unnamed_3; 1471-2407-14-518-S2.xlsx-B_Matrisome-Unnamed_75
Genes (343): A2M ADAM10 ADAM15 ADAM19 ADAM8 ADAM9 ADAMDEC1 ADAMTS12 ADAMTS9 ADAMTSL1 ADAMTSL4 AEBP1 AGRN AGT AMBP ANGPTL4 ANGPTL6 ANXA1 ANXA11 ANXA2 ANXA3 ANXA4 ANXA5 ANXA6 ANXA7 ASPN BGN BMP1 BMPER C17orf58 C1QA C1QB C1QC C1QL3 C1QTNF2 C1QTNF5 C1QTNF9 CBLN1 CBLN4 CCL18 CCL19 CCL20 CCL21 CCL28 CCN5 CD109 CELA3A CHRD CHRDL1 CILP CLC CLEC11A CLEC12A CLEC3B COL10A1 COL12A1 COL13A1 COL14A1 COL15A1 COL16A1 COL17A1 COL18A1 COL19A1 COL1A1 COL1A2 COL20A1 COL21A1 COL22A1 COL23A1 COL24A1 COL25A1 COL26A1 COL28A1 COL3A1 COL4A1 COL4A2 COL4A3 COL4A4 COL4A6 COL5A1 COL5A2 COL6A1 COL6A2 COL6A3 COL6A5 COL6A6 COL7A1 COL8A1 COL8A2 COL9A1 COL9A2 COL9A3 COLEC11 COLEC12 COLQ COMP CRELD1 CRLF1 CRLF3 CSPG4 CST3 CSTB CTSA CTSB CTSC CTSD CTSF CTSG CTSH CTSL CTSS CTSZ CXCL12 CXCL13 CXCL5 DCN DMBT1 DPT ECM1 EFEMP1 EFEMP2 EGFL7 ELANE ELN EMID1 EMILIN1 EMILIN2 EMILIN3 EYS F10 F12 F13A1 F13B F2 F7 F9 FBLN1 FBLN2 FBLN5 FBN1 FCN1 FCN3 FGA FGB FGG FGL2 FLG2 FMOD FN1 FNDC1 FNDC8 GDF15 GLDN GPC1 GPC4 GPC6 GREM1 HABP2 HAPLN4 HCFC1 HMCN1 HPSE2 HPX HRG HRNR HSPG2 HTRA1 HYAL2 IGFALS IGFBP3 IGFBP4 IGFBP5 IGFBP7 IGSF10 IL16 INHBC INHBE INTS14 ITIH1 ITIH2 ITIH3 ITIH4 ITIH5 ITLN2 KNG1 LAMA2 LAMA4 LAMA5 LAMB1 LAMB2 LAMB3 LAMC1 LAMC2 LEFTY1 LGALS1 LGALS3 LGALS4 LGALS8 LGALS9 LGI4 LMAN1 LOX LOXL1 LOXL2 LTBP1 LTBP2 LTBP4 LUM MATN2 MEGF6 MEGF8 MFAP2 MFAP4 MFAP5 MFGE8 MGP MMP1 MMP11 MMP12 MMP14 MMP19 MMP2 MMP23B MMP28 MMP7 MMP9 MMRN1 MMRN2 MST1 MUC12 MUC13 MUC16 MUC2 MUC4 MXRA5 NGLY1 NID1 NPNT NRG1 NRG2 OGN OMD OTOL1 P3H1 P3H3 P4HA1 PAPLN PAPPA2 PCOLCE PF4V1 PLAU PLG PLOD1 PLOD2 PLOD3 PLXDC2 PLXNA2 PLXNB2 PLXND1 PODN POSTN PRELP PRG2 PRG3 PRG4 PRSS1 PRSS12 PXDN RELN S100A10 S100A11 S100A12 S100A14 S100A16 S100A4 S100A6 S100A7 S100A8 S100A9 S100P SBSPON SEMA3A SEMA3B SEMA3C SEMA4A SEMA4B SEMA4C SEMA6C SERPINA1 SERPINA10 SERPINA3 SERPINA4 SERPINA5 SERPINB1 SERPINB10 SERPINB12 SERPINB3 SERPINB5 SERPINB6 SERPINC1 SERPIND1 SERPINE2 SERPINF1 SERPINF2 SERPING1 SERPINH1 SFRP4 SFTPD SLPI SPARC SPON1 SPON2 SPP1 SRPX SRPX2 ST14 SVEP1 TCHH TGFB1 TGFB2 TGFBI TGM2 THBS2 THSD4 TIMP1 TIMP3 TINAG TINAGL1 TNC TNFSF12-TNFSF13 TNXB TSKU VCAN VTN VWA1 VWA3A VWA5A VWA5B1 VWF WNT10A WNT11 WNT16 WNT2B

Column: 1471-2407-14-518-S2.xlsx-C_ECM_Signatures-Additional_File_2C_Related_to_Figure_2E; 1471-2407-14-518-S5.xlsx-B_Heat_Map_values-Unnamed_8
Genes (36): ADAM10 ADAM9 ADAMTSL1 CLEC11A CSPG4 EMID1 FCN1 FGL2 FMOD INTS14 LEFTY1 LOXL1 MEGF8 MFGE8 MMP1 MMP11 MMP12 MMP2 MMP9 MMRN1 MMRN2 MUC13 P3H1 PAPLN PLOD2 PLOD3 PLXNB2 PLXND1 S100A11 S100A14 S100A16 SERPINA3 SERPINF1 SPARC SVEP1 TGFB1

Column: 1471-2407-14-518-S2.xlsx-C_ECM_Signatures-Unnamed_6
Genes (23): AGRN ANXA5 C1QA C1QB COL22A1 EFEMP2 F2 GPC4 HCFC1 HMCN1 HTRA1 LOXL2 LTBP2 MUC16 MXRA5 PLOD1 PXDN SERPINB1 SERPINE2 SFTPD ST14 THBS2 TIMP1

Column: 1471-2407-14-518-S2.xlsx-C_ECM_Signatures-Unnamed_12; 1471-2407-14-518-S5.xlsx-B_Heat_Map_values-Unnamed_1
Genes (7): BMP1 C1QTNF5 COMP FNDC1 HPX IGFALS SPP1
